Paper: PMC6442394
Gene lists read by software from the paper's tables and supplementary files (Rummagene). Names were converted to human gene symbols, whatever the organism studied; row order is not kept.

Column: supp_gr.239863.118_Supplemental_Table_S13.xlsx-Sheet1-Supplemental_Table_13_Motifs_of_the_transcription_factor_binding_sites_TFBSs_found_in_enhancers_near_three_different_types_of_EBRs
Caption: Supplemental Material
Genes (363): SP3, PRRX1, FOXA1, VAX2, OLIG2, TBP, ONECUT3, TCF7L2, PAX1, RUNX2, ZBTB33, CDX1, FLI1, HOXD13, ONECUT1, EGR1, TFAP2A, NFAT5, MIXL1, ETS1, VENTX, NOTO, NKX3-2, HES7, FOXD2, REST, XBP1, ALX3, HOXC13, GSX1, PRDM1, TEAD4, LBX2, LHX9, FOXP3, ZIC4, TBR1, NKX6-1, CUX1, LHX6, ZBED1, HES5, ISX, SHOX, HOXC11, ZNF263, NHLH1, KLF13, GCM1, NFE2, MAX, SPIB, JUND, SP8, TGIF2, NEUROD2, ELK1, GSC2, ZNF410, CENPB, TBX2, PAX3, ERG, PBX1, TFE3, HOXB2, PROP1, SNAI2, SP4, HOXA5, TP73, BARX1, TBXT, EMX1, INSM1, OTX1, CEBPE, NRF1, NR3C2, KLF5, ZNF143, VSX1, E2F1, TBX21, SREBF2, GCM2, PPARG, MSX2, ETV3, YY2, TCF3, ZIC1, NFATC1, FOXF2, POU3F2, ESRRB, IRF9, FOS, EGR4, GLIS1, ZIC3, E2F2, FOXP1, MNX1, CREB3L1, GBX2, RREB1, HNF1A, HOXA2, RAX, HOXA10, SMAD3, NKX2-3, BHLHE23, FOXB1, ELF5, GLIS3, HIC2, MEOX2, GLI2, ELF3, E2F6, POU4F1, MYBL2, NKX2-8, FOXC1, MAFF, VSX2, MAFG, FOXI1, HNF4G, NFIX, RXRB, BATF3, BARHL2, HMBOX1, OTX2, MEOX1, HLF, MEIS2, RFX2, PKNOX2, RELA, ETV6, EHF, ETV4, DLX6, RFX4, EGR3, DUX4, FOXO4, CLOCK, SP2, RARA, ERF, CEBPD, PAX7, IRF8, KLF16, LHX2, ELF1, TFAP2C, BHLHE41, RUNX3, HOXB3, FOXH1, FOXC2, CUX2, EVX1, EVX2, TEAD1, TBX19, RFX3, TFAP4, JUN, DUXA, ZNF354C, MSC, NFYB, HOXC12, GLIS2, RORA, BHLHE22, EBF1, TEF, FOXD1, SOX21, CEBPA, NR2C2, ETV5, CTCF, HNF1B, POU2F1, SCRT2, POU2F2, ELK4, TBX1, TGIF1, GSC, NR4A2, HEY1, TCF4, JUNB, POU5F1B, MAFK, IRF1, HLTF, MEF2B, TFEB, ETV2, STAT1, PITX3, MEF2D, ETV1, E2F7, MGA, E2F8, NR2F1, NKX6-2, NFYA, ID4, TBX15, TBX20, NFKB1, NFATC2, ELF4, LMX1A, RXRG, TEAD3, SREBF1, MEIS3, SCRT1, JDP2, MLXIPL, OLIG1, TBX5, HOXC10, MNT, HOXD12, REL, BCL6B, EN2, TFCP2, FEV, GATA3, MTF1, NFKB2, NR3C1, UNCX, ZBTB7B, RHOXF1, FOXP2, CREB1, SPI1, POU1F1, TP53, KLF14, HSF1, ELK3, PKNOX1, NFIA, YY1, MEF2C, GBX1, SPDEF, HSF4, EGR2, MYBL1, CEBPB, EN1, VAX1, IRF2, HOXB13, PAX4, MEIS1, RUNX1, TBX4, SOX9, POU4F3, PAX9, POU3F1, SOX10, MSX1, FOXG1, DMRT3, NFATC3, FOXL1, USF1, USF2, POU6F2, SOX8, SRF, HEY2, HINFP, ZNF740, FOXO6, NRL, SOX4, CDX2, HOXA13, MYF6, STAT3, BHLHE40, GMEB2, E2F4, PDX1, MZF1, GATA5, SRY, LMX1B, HSF2, EOMES, FOSL1, DBP, PLAG1, NEUROG2, MEF2A, POU6F1, BSX, ZBTB7C, RAX2, HOXD11, TFEC, GRHL1, CEBPG, ATF7, PROX1, ZEB1, FOXO3, GATA2, ISL2, TP63, FOSL2, ATF4, E2F3, SPIC, ONECUT2, IRF7, SP1, POU4F2, HESX1, TFAP2B, EMX2, POU3F4, OLIG3, NFIL3, LBX1, ESR2, RFX5, THAP1, POU3F3, ESX1, GSX2, MLX, PHOX2A, ZBTB7A, FIGLA, PAX5, CREB3, ESR1, ZBTB18, LIN54, LEF1

Column: supp_gr.239863.118_Supplemental_Table_S6.xlsx-CetaRum_expansions-Cetacea_and_Ruminant_gene_expansions
Caption: Supplemental Material
Genes (6): GCSH, TIMCC, RPL17, RPS20, NOP56, UQCRB
